Source: Rummagene, which extracts columns of genes from supplementary tables. Genes are given as human symbols even where the study used another organism, and not in the table's order.

Genes (16): DUOX1 MMP19 UBE2Q1 PHACTR1 TARS2 PSMD4 PRUNE1 FAM162B PYGO2 IL33 VPS72 PIP5K1A EPCAM FXYD1 VPS45 HIGD1B
Column: fcell-09-675438.nxml--Molecule_X
Caption: normal and tumor samples from the yellow and medium orchid modules are shown in **Table 1**  Top 10 correlated gene pairs changed to the opposite direction from the yellow and medium orchid modules between normal and LUAD samplesDUOX1CAV1DUOXA1HIGD1BCOX4I2ATP13A4-AS1CASS4AGERPIP5K1AILF2ENSACDC42SE1LYSMD1

Genes (12): COX4I2 CAV1 DUOXA1 CASS4 AGER DUOX1 ILF2 LYSMD1 CDC42SE1 PIP5K1A ENSA HIGD1B
Column: fcell-09-675438.nxml--Molecule_Y

Genes (1489): H2BC12 STYXL1 GALNT14 SYNC NCKAP5 CHRM2 CYP24A1 GIPC2 SERTM1 ANO2 PTK6 MAL GP9 KLF9 IGFBP4 PRKCQ NSUN5 HDC EHD2 HYAL1 FAM110D SPOP LRRC3 ICAM1 MAPK11 ZNF485 STAB2 FBLN5 CGNL1 ZBTB8A ECSCR RGS9BP OR1L8 ETS2 AFF3 SNX9 RGS5 F8 CHST7 ZNF704 LCN6 TIMP1 SERP2 OVCH2 PCDHGB6 SFN MEFV PLAC9 GLDN CLN5 HEATR3 TMEM186 RERG RADX AR PARS2 CBX7 TCP11L2 SGCB SLC24A4 LURAP1 SACK1A PCCB TUBB1 SGCA CDH19 ZDHHC3 ANGPT4 ARHGAP24 LEPROT ARHGAP6 TMCO1 MYO7B CD93 FZD4 RAMP2 HM13 EDN1 GIMAP1 ST14 KDELR3 SMIM15 OGN KIF17 PDE2A ARMCX1 SMYD4 LGR4 C20orf202 GOLM1 TNFAIP1 EXD1 RS1 NTNG1 TIMM9 FGD5 EARS2 PHOSPHO1 GGCT OSTC PLA1A TACC1 FLT1 CA3 SCNN1G LAMC3 STARD13 LRRC49 HMCN1 TLL1 AMOTL1 WNT3A IHH KANK1 GPR146 ERVFRD-1 SACM1L ADAMTSL3 COQ6 LIMS2 ZNF385D DST RHOA EMC8 EIF1B GRM3 NT5DC2 EPHX3 JPH1 SNX22 SCN2B CHMP4B FKBP3 PALD1 IBA57 CDH6 WBP1L RIPOR1 RETREG1 GFRA1 METTL24 NTRK2 PNRC2 CA4 AXIN2 MPIG6B TMEM184A TLCD1 NRG3 ZCCHC24 PRTG CSRP1 EPAS1 THSD4 NDST1 MORF4L2 LMOD3 STAC MGAT3 BEX4 CBLC DES NFIC FGFR2 WNT9A HGF WWTR1 SYNGR1 MATN3 UPRT COX7A1 KCNAB1 AKAP12 NECTIN4 CTSG RABIF COLEC10 SOX5 RNF152 GIMAP8 GPRASP2 PENK KCNIP1 INKA2 UACA NKD1 CDK7 SDC2 PITPNA EEF2KMT C11orf24 KLF4 RSPO1 ARID4A ANGPTL1 ITGA10 B4GAT1 IER5L LURAP1L HEY2 TSPAN18 BAK1 METTL1 SCD5 SLIT3 F11 CYP20A1 ECHDC1 PDLIM1 SEMA3D GID4 PPP4R4 HOXA5 NAP1L2 HBA2 GRTP1 PGR ALOX5AP FKBP1B NCAM2 AP3S1 PMP22 BCHE RNF122 RGS3 GPR20 EBF1 BBS12 PPFIBP1 CNKSR2 AGTR2 ID3 VIPR1 TPSAB1 RHEX SMYD5 HEG1 NR5A2 GPRIN2 PCARE ITLN2 SLC40A1 ZDHHC15 HEY1 PDE7B ST3GAL2 IFNGR1 TCEAL7 CLDN7 PEX11B GYPE LNP1 MEOX1 SCN7A ANOS1 GPA33 DMAC2L ITIH5 GCSAML NEXN CNR1 CALCOCO1 SPTBN2 PRKCE TTLL7 RASL12 SLC24A3 TINF2 PDLIM2 IQANK1 ICAM2 C14orf132 HRC AVEN CNOT11 CRTAC1 PRKCZ HSPB8 PCSK5 SH3GL3 MYOZ1 LATS2 HSP90B1 TNK1 RETN FAM43A CSF3R CLDN18 RNF13 UBFD1 EXOC3L1 CACNA1S GSKIP KANK2 CORO2B DNAJA3 PTGIS RDX CNTN4 PKIG AGPAT4 NR2F1 INTS14 STOM ANXA3 CEBPA ALDH18A1 ELAPOR2 PPARGC1B PALM2AKAP2 CINP KLF2 GJC2 AIMP1 PMM2 SLC18A2 OTUD1 IGSF10 PDE1C GPER1 CRYAB FEZ1 PTCH1 SNUPN PRND RUNX1T1 CCL14 MAML3 RAB9B NECTIN1 ZBTB47 OCIAD2 SLC61A1 PTPRG FOXF2 CAV1 TMPRSS13 KLHL33 NPNT TRIM58 WFDC1 NXF3 LILRA2 LRCH1 COA8 KCTD16 TMCC3 FAM124B PDIA6 NTMT1 CHRM1 PNRC1 DOK6 FAM167B HSPB3 SFTPC LYVE1 REEP1 STARD4 PLCL1 OTULINL FERMT2 BMPER EIF3M GPD1 CCN1 NAE1 KCNJ5 UTP4 CISD1 LHX6 TMEM64 NPR1 SCARA3 NR2F2 GATA2 LIMD1 LEFTY2 FLT4 ROBO4 DCHS1 SPRYD7 GKN2 FAM171A1 MTMR10 TTC22 CHRDL1 SLC39A8 TCF21 RSPO4 OTUD7A CD47 DAO MOGAT1 TGFBR3 ZBED2 KCNJ8 POLR3E GSTA4 TSPAN7 TMSB15A EPN3 ILK NEGR1 GASK1A SLC12A4 HMGCLL1 LGI3 FAM180A TANC1 HCAR2 SLC6A4 THBD HSPB2 NRN1 TMEM236 CRBN CCDC152 ESRP1 PRIMA1 TAMALIN GMPPA NDRG4 ESAM ARL2BP TGFB1 CTSA USB1 DPM2 SURF4 SLC51B LUZP2 GRAP ULK2 GJA1 PDGFB CAB39L EFCC1 F10 INKA1 SOSTDC1 MASP1 CDKL1 TMEM255A EPM2A GPM6A SEMA4B MYCT1 RANBP3L GNL3 TMSB10 KL WNT11 APLN GUCA2A OR5P3 TMEM88 PRDX3 LGI4 GP5 TBX3 BEND7 C2 FRMD4A KCNK17 PRDM6 QKI KIAA1328 LCMT1 GFOD2 ARHGAP29 NOVA2 STRA6 CMA1 CCDC9B REM1 EFNA4 SLCO1C1 PRKG2 RGCC TIMP3 OSR1 CCBE1 TOR1AIP1 SSBP2 FAM162B DBNDD1 PRCP S100A11 SACK1H ARHGAP20 NOP2 DMD ZNF365 CLN6 FAM114A1 SMCO3 GPRC5D OVCH1 TEK FAHD1 CASKIN2 KAT5 SLC25A25 PGLYRP1 ADCY4 HSD17B7 CRELD2 ARLN MEF2C CASZ1 COL6A6 FBXL3 HIC1 TMOD1 ZNF423 H4C9 FAM167A ENG HSPB7 KLRF1 ENHO SKIDA1 PRUNE2 MYL4 DDIT3 ZBTB22 PLPP2 GCOM1 ARHGEF10 ARHGAP23 MYO1C RAB44 PPP1R14C JCAD SLC35A2 CHAC1 P4HA1 TM4SF18 MCAM CHPF MVB12B MMP1 TSHB FILIP1 KAZN CASQ2 WDR17 ELMO1 GPX3 PALMD ATG101 SOX7 FAT4 PPIB WFIKKN2 C1QTNF7 JDP2 PEAR1 TMEM170B KANK4 TXNDC15 GJA4 FAM76A DNAJB4 SEMA3G IFIT1B PLCXD2 TEX14 KCTD10 CAMK2N1 PTGIR SBSPON FHL5 MYH11 FHL2 LSAMP RHOJ RHOV RASIP1 SBDS NHSL1 MICU3 EIF4E3 ROR1 DNAJC27 TMEM132C FGF10 SMIM10 SYNPO2L SRL USP51 EXOC3L2 ALKAL2 CLEC14A PALM FRZB PRLH TRAPPC3L MAMDC2 RIMS4 LRRC36 SLC25A10 SPINT1 CD36 TMEM214 ANGPTL4 CLEC4M MROH8 MYRF KCNT2 ZBTB46 SND1 LAMA2 SNRK SOX17 PDHA1 HSDL2 FMO2 FABP4 MCEMP1 ERH MEIS1 INMT GNG11 FHL1 PF4 SYDE2 MYH10 ITPR1 MYOM2 SNX1 TRAF7 CTNNAL1 TNNC1 CFD NEK7 GRPEL1 BCL2L15 SORBS3 PGAP4 KRT8 SLCO4C1 CPB2 PKP3 CCDC141 VIP ADAM33 B4GALT2 HIF3A RAB40A VAMP4 GPC3 PSMC6 C1GALT1C1 MYO9A NOS1 PCDH17 PPIC VPS37D CD34 MFF CALM1 DIPK2B CPEB3 LSMEM2 PCDH18 GDF10 GRK5 CPNE2 UNC13B PKDCC KALRN ACVRL1 LIPN LRP1 PTPRD KCNA10 SVEP1 WNT9B NR2F6 PRKN ARF4 XRCC6 GFOD1 PDK4 PAX6 TUBA1A RAVER2 RSU1 HEMGN DNM3 GPR4 NMUR1 SCUBE1 LIX1L SLC6A8 NT5DC1 CYP7A1 OR5P2 MAP3K7CL ARHGEF16 PRRG3 PID1 GALNT18 AKT3 ANK2 IRAK1BP1 PRELP COASY CYYR1 CCN5 ZNF660 LDLR LAD1 CYGB KRT18 DUOXA1 KRT1 CLIC5 ZNF331 KCNA5 RUSC2 PYCR1 RFTN2 HYOU1 APBB1 ASPA KIAA0040 ARC GCNT4 SSR3 SIGLEC6 CAV2 PCDH15 ZNF174 ARRB1 RIN2 PKIA CTXND1 MGST1 MYOC NHSL3 OLFML2A CMTM5 SPAAR WIF1 CPEB1 PAG1 P3H2 ERBB4 MUC20 SYNDIG1L PCDH12 MAPRE2 PHACTR1 SPRY1 WNT7A EGFL7 SRPX ABCG1 TPRG1 ERICH2 RYR2 VSTM4 GPM6B ALG3 TSLP SLIT2 S1PR1 SPCS2 FCN3 SLC19A3 FGF18 TOX2 DOK7 LTC4S RBM43 ADARB1 CD5L DHCR7 XRCC4 SMAD6 TBX2 NTRK3 RAP1A SCN1A LRCH2 GATA6 DDOST FGFR4 PDZD11 BMP2 LTBP4 OSBPL1A GORASP2 SLC14A1 SEMA6D GJA5 CFL2 CTH ZNF239 CCDC85A STX7 FAT3 SH3RF3 GALNT16 LRP2BP TMT1A PRKAG1 CCDC50 MYL3 SNCA GATA1 SORBS1 GIPC3 UFSP2 MRPL45 KANSL1L RASGRF1 ZFP3 NECAB1 PPM1F MCC PTGDS ITGA8 YARS1 RGS9 TRPC6 HOXA4 TGFB2 SEMA5A TMED9 PRSS35 PPM1L MYEOV ART4 ADH1B LMBRD1 HBD NECTIN3 PEG3 RAI2 TMEM92 LHFPL3 KRT80 IQCN OR6K3 PRX FBXL5 RNF182 MMP19 HELT RSPO2 SPOCK2 PIGF SH3GL2 AKAP6 S100A4 CXCR1 METTL9 PLCB4 JAM2 NIP7 KRT79 COPZ1 HSPA5 NFIA ITPRIP MLF2 RNF11 HIGD1B SLC35B1 RAB1A GHR PARD6B CDADC1 WFDC12 SATB1 TMEM252 PGM5 FGF2 UBAC2 WSCD1 DRC11 NFATC1 STX12 NRG1 LRRC4B VLDLR MCTS1 XKR6 SFRP5 ACAA2 FUT8 SLC33A1 JUP ADAMTS9 EMP2 MICAL2 AVPR2 SHANK3 TMEM139 KIAA0408 SYNPO2 PCDHB4 ARHGEF26 MTHFR SH2D4B LRRC2 GATA5 KLF17 SH3PXD2B GGTLC2 DLL4 SLC35A5 CEACAM8 TMEM100 CDO1 PSMA3 LHFPL6 FXYD1 ARAP3 PCDHGC3 B4GALT1 SCN4B LBH EIF2S3 PITX1 TDRD3 ERICH4 DACH1 KLRG2 FUT2 PTPRB ZDHHC19 SLC52A2 NIM1K VWC2 RNPS1 DENND2A RBMS3 FOXF1 CYP2U1 CDC14A PCOLCE2 KRTCAP3 PARVA NAALADL1 SLC6A13 BTNL9 PRG4 ARHGEF15 CISD2 GUCY1A2 FOXO1 NIPSNAP1 DUSP26 FHDC1 RXRG VEGFD RBMX2 MYLIP RXFP2 MAP3K8 FEM1C ELN ADGRL3 ANGPTL5 PRDM5 S100A12 CMTM2 ST8SIA6 GAB1 LPA PAMR1 HHIP SEMA6A DNAAF2 ITIH3 GAS6 ZC4H2 LY6G6F KANK3 PIGT C11orf91 TMEM43 PSMD10 CASP12 C9orf153 SLCO1A2 MAP3K20 TSPAN12 MFAP4 TBX4 CAV3 VWF S100A3 RADIL MDK SGMS2 GRIA1 AGER TPSB2 ENDOU SCAI INPP5K H4C14 HSPA12B HTR3C HMGCS2 RAB25 KCTD15 PROK2 PCDH9 GPR17 POU1F1 SEMA3B WWC2 ITM2A PODXL GPC5 CGREF1 ADRB1 ANKRD29 RXFP1 CLEC1A NDN PLEK2 SPARCL1 HBEGF PLEKHG6 CX3CL1 DNAJB14 SYN2 PHLDB2 IL33 P4HB NOB1 TCEAL3 BSPRY OVOL1 ETFA KCNK3 ALG1 TRMT5 PADI4 LTBR GRAPL TMEM204 PTPN4 INPP5A LGALSL PI16 TCEANC SEC14L1 CD300LG CES1 CPA3 AOC3 RBP4 CYS1 LEPR ITGA1 SLC25A5 PDGFA CKLF HYAL2 MS4A2 GRIK4 CDH13 TNXB CCDC54 MANF LRRC32 SESN1 KHDRBS2 LRRC4C NKD2 LRRN4 PIEZO2 ISCA2 DCDC2 MOCS1 SECISBP2L SHC3 FADD GSTM5 ENTREP1 SAMD14 NOTCH4 MMRN2 IFNLR1 PC STX2 MMACHC BTBD3 SH2D3C PLSCR4 H2BC5 STXBP6 CDKN2B CBFA2T3 ACKR1 COL13A1 ST7 CBX4 CAVIN1 TOP6BL RBP2 PPP1R14A TFAP4 LMO2 PINLYP MYOCD PPBP SNX18 TLCD3A TIE1 THSD1 SYNPO SELENOP ZNF366 CCM2L SGMS1 SLAMF9 KLF10 STARD8 ALDOA FREM1 DENND3 SSH3 RAB34 LIFR KLF6 SEC22C DHH CAVIN2 PECAM1 PKNOX2 MLC1 PAQR8 HPSE2 TCEAL2 DDX41 GALNT17 EOGT HPCAL1 PCDHGA12 EMCN DNASE1L3 MBNL1 TRABD2B ADGRE3 PIK3R1 MMRN1 CHPF2 TRPC4 N4BP3 ATP1B2 USHBP1 EID1 PTH1R SESN3 NXPH3 SOX13 C1orf198 KIF26A COX20 PABPC1 GSTZ1 SLC22A15 ACKR4 SCAPER TNFRSF19 CLEC9A SPRED1 CYP1A2 H2BC15 MS4A15 NATD1 STIMATE PROS1 MEOX2 LRRN3 SH3BP5 TNR FGFBP2 SMAD7 ZC3H12C ANGPTL7 SLC30A4 TAL1 KCNA4 SSTR4 PTPRQ MYZAP PTGES TMEM255B WASF3 RNF144B CTSF TBX5 PLA2G4F FUT1 NOMO1 RTRAF WFS1 IL20RA RSL1D1 CYB561 ARF1 CHRNB1 CALCRL SERINC2 SOX18 ADGRG1 FREM2 ZFP92 DOLPP1 RASAL1 ASAH2B CALR TRAP1 JAM3 PRICKLE1 RALY RAMAC RAB33B NAP1L5 MYRIP EML1 CYP3A7 APBB2 CYP39A1 PDXDC1 DOCK4 NFASC PDE5A FABP5 PLPPR4 DHCR24 SOBP PHEX CDKN1C CSPG4 MNAT1 PRXL2A ETV5 MFAP3L ADAMTSL2 DHTKD1 ENO1 SMOX HDHD3 ARL6 MYADM EFNA3 PRDM11 CP COX4I2 MAOB P2RY14 ACTN2 TBL2 NCMAP DNAAF9 RAPGEF4 DIXDC1 TMCO2 COPG1 PREX2 IL33R FZD7 ID4 FRMD3 RHOD BMP5 PTPN21 SMAD9 HEYL DNAJC18 GPIHBP1 CIMAP1C IL17D LPL H3C10 GNAZ TIPE3 ANO7 BDNF RPN2 CHURC1 P2RY1 FAM222B TWIST2 CASS4 COLGALT2 BEX5 PBX1 ADAMTS8 CLDN11 STARD9 HAS1 FAXDC2 PPP1R3C ENTREP2 VGLL3 FAM13C RMDN3 PTGFRN MAGI2 TMEM220 PDIA3 BIVM TSPAN9 ATP1A2 SERPINA2 MARVELD3 PLCXD3 B3GNT3 ADGRL2 GINM1 CAMK2A LTBP2 PDIA4 PFKFB2 ROBO2 MDGA1 ASPRV1 FRAS1 MUSK PIP5K1B GALNT13 PDZD2 PTGFR RGS16 SMTNL2 SORD EPB41L5 PCDHGB7 JPH4 PROM2 DCTPP1 EPCAM TINCR ST6GALNAC3 CLEC3B MAGEH1 SRGAP2C SOCS2 CTTN PKM ERG SSTR1 RASL11A GALNT2 FBXO22 ZCRB1 SYT15 MYOZ3 PDE8B NEBL BCKDK UPK3B SCHIP1 MATN2 UNC119 GSE1 TMEM165 WTIP SPP1 UNC45B PTN HBB SLC4A1 CXCR2 KRT4 UAP1 SLC39A11 SLCO3A1 LIN7A RTKN2 ODAM ADGRB3 DKK2 SGCG PLP2 CACNA1C CCL23 COQ2 ARHGEF37 NES RCC1L TCEAL1 BCL6B VAMP3 FAM110B TRHDE CHID1 MFRP CLDN5 RAMP3 FTO TMPRSS4 F2RL3 C7 DLL1 FZD5 SELP RGS13 CNTFR ACVR2A HLX CDH5 NDEL1 FXYD6 AGBL1 STAP2 ARL15 NPR3 NPR2 SGK1 EFNB2 TMEM62 IQSEC3 MAP3K15 PXDC1 DAPK2 PTGDR2 MEIS2 PCDHGA9 ENPP4 TYRP1 FPR2 STON1 MS4A3 MCCC2 MTX2 CCL24 ATIC C1QTNF2 EDNRB MTCL3 TKT SCARF1 CDKN1A CTIF FAM107A FAM124A DCAF4 SLC5A9 ST6GALNAC5 TBXA2R PLPP3 SEC61A1 ADGRL4 DUOX1 SLCO2A1 TSPAN14 NDRG2 TPSD1 APH1B MT1M ANKRD6 SLC5A4 TPD52L2 FMO3 DUSP19 FRY KDELR1 SH2D1B STK17B PKIB XAGE2 GLRX3 SULT1C4 HSPB6 SYNM UBE2I TOX SETBP1 MPZL1 TPST2 RCAN1 LDB2 SLC1A1 FREM3 SCARA5
Column: Table_4.XLS-TCGA_res-molecule_X
Caption: (Figure 4). The comp.2.cc.fdr function provided the resulting pair-wise differential correlations in the yellow (**Supplementary Table 4**)  Pair-wise differential correlations in the yellow module  Click here for additional data file

Genes (1481): C11orf24 PBX1 CD34 NT5DC1 LIMD1 CRTAC1 TNK1 CHRDL1 PLPP3 SEC61A1 PSMD10 MROH8 INPP5K MAPK11 PMM2 SGCB PCDHB4 TANC1 SRGAP2C OTUD1 PHOSPHO1 KIAA0408 FGD5 FBXL5 SH3BP5 CDH5 CCM2L SLC6A8 COQ6 C3orf70 KLHL33 TMCO1 GPRC5D TLCD3A GCSAML NCKAP5 OGN GPR20 LRRN4 ANKRD6 MCTS1 TMEM139 KRT80 CFL2 FOXF2 BMPER BIVM PDK4 ABLIM1 SPRYD7 PFKFB2 KLF10 A2M MYOC MEIS1 DEPP1 INTS14 KLRF1 ROBO4 AAGAB SOX7 GRPEL1 EPM2A UACA ARHGAP29 EMP2 TIMP1 RNF11 COX7A1 NEXN CETP NR2F6 PDGFB ARL6 PABPC1 KCTD16 ADCY4 CYP20A1 PLSCR4 RNF144B SLC39A8 TMCO2 GPRIN2 STAC LDB3 ALAS2 PCDHGA12 P3H2 EIF3M AGTR1 SNX1 EEF2KMT FCGR3B AGER FLT4 NR2F2 IL33 PRELP BEND2 PRKCZ PKIG CCDC85A NECTIN1 XRCC4 CFD ADAMTS1 INKA2 KLB LRRC2 SND1 CHRM2 CNR1 MOCS1 TACC1 CLEC1A PKP3 SEMA6A GRAPL TMPRSS13 APLNR DOLPP1 TBL2 PTPRQ CCIN ABCA8 MYOCD RAB34 LRRC4B GCOM1 MCCC2 NEK7 SSBP2 METTL24 GSTA4 AP3S1 CYS1 SNX18 TCEAL1 SGMS2 IL33R FUT8 TBX2 CYP39A1 GRID1 HSPB2 PID1 SCN4B OSTC KRTCAP3 SLAMF9 IHH FILIP1 AIMP1 CDH6 SACK1A PIEZO2 LUZP2 RETREG1 CYP3A7 ARL15 TMEM204 DPM2 CYP2U1 GMPPA TPSAB1 TINCR SLC25A25 SORD H4C9 KCNJ8 HNRNPA1 ADAMTS9 PPP1R14A TMEM88 CBX4 DNAAF2 SLIT2 P4HA1 PCDHGB6 OTUD7A CMTM2 KCNIP1 LRRC4C BEX5 LIPN KANK2 PRDM5 HEYL SACK1H CHPF NDRG2 KIF26A RETN FAM13C TCEAL3 KCNK3 CDH19 SSH3 SYDE2 KCNK17 PPIC SAMD14 SMIM10 THBD LCMT1 DDOST PROK2 ABCC9 FPR2 METTL1 FBLN5 GID4 MYH11 GORASP2 ITGA1 FGF18 ANOS1 ALKAL2 TSPAN18 MRPL45 CIMAP1C SLC30A4 DNAJB4 DNAJA3 JDP2 HMCN1 IGFBP4 TXNDC15 LPA TPSD1 KCNT2 RSPO1 HCAR3 STX7 EFNA4 ANGPTL1 PODXL RHEX FAM110D NCAM2 CCL23 PLPP2 TSPAN9 ABCG2 C18orf63 TIE1 GFOD2 PCDH12 NR2F1 COL13A1 TOX TGFBR3 HPSE2 ARMCX1 CALCRL MTCL3 SEMA3G NXPH3 LTBP4 USP51 EPAS1 ANGPTL7 EDNRB GPA33 OSR1 MS4A2 IQSEC3 LDB2 AKAP12 CCDC178 AOC3 PTGDR2 SMTNL2 MAMDC2 SLC1A1 PALM2AKAP2 SYNPO2L EPHA3 NSUN5 SPOP JAM2 ARL2BP COLGALT2 BMERB1 KIAA1328 SPOCK2 EXOC3L2 FRMD4A ALG3 SLC6A4 PRDX3 CACNA1S PLAC9 DDIT4 ARPC5L B4GALT1 SCAI FUT1 ADAMTSL3 APLN MGST1 KAZN DUSP19 DES EPHX3 RUNX1T1 FAHD1 SURF4 PKNOX2 ARHGEF37 MYEOV ADCYAP1R1 PAX6 NT5DC2 CTSF MEOX2 KCTD10 TCEANC SH3GL3 SOX13 FABP4 AWAT2 LMOD3 TMED9 GPC3 DKK2 EID1 CHMP4B C1QTNF7 DNAJC18 CYP24A1 BAK1 LRRC32 NTRK3 MASP1 DRC11 SORBS3 ALDH18A1 FOXO1 UBAC2 CPEB3 SOSTDC1 JPH1 ABHD11 CTSA BTBD3 LRCH1 B4GAT1 FGFR4 RBMX2 MICAL2 TBX4 SOCS2 ICAM1 MATN3 SERTM1 DHTKD1 ARHGAP20 HSDL2 NPR1 SLCO1A2 THSD4 LSAMP SFTPC GGTLC3 SYNDIG1L HIF3A ITLN2 AFAP1L1 FGF10 SLC39A11 NKD2 KCNAB1 RIOX1 ITGA8 PTGFR PCSK5 MS4A3 H2BC12 ELN CNOT11 TMEM100 S100A4 FAM167A GALNT13 PECAM1 ANO2 FAM76A HGF ELMO1 H3C10 LMBRD1 ITM2A CLEC4M SOBP TINF2 CISD1 ADARB1 C9orf153 GIPC2 PDIA6 SERINC2 LEPROT TPRG1 FEZ1 EPN3 SLC22A15 ESAM BCL6B ADRB1 GP5 CDK15 CASZ1 RAP1A SLC35A2 SLC6A13 VSTM4 NAE1 GKN2 JAM3 PI16 GAB1 C10orf67 AP1M2 LGALSL KCTD15 ERVFRD-1 DOK6 PGR MEFV ARLN TLL1 ABLIM3 ICAM2 B4GALT2 CDC14A ST3GAL2 C1QTNF2 EXD1 KDF1 STAP2 PRUNE2 OR6K3 ATP1B2 SESN1 KRT1 CHRM1 FUT2 GPR17 CX3CL1 NFIA LCN6 ATG101 PREX2 TMEM255B LDLR PCDH17 SORBS1 RNF182 NOB1 SCN7A PNRC2 SACM1L TDRD3 RHOV GARIN4 SYNGR1 SPTBN2 LTBP2 FCN3 NXF3 PCDH9 OVOL1 FRZB EIF2B2 ADH1B RTKN2 KLRG2 CKLF SNUPN CCDC69 PSMC6 HBEGF SHC3 MAP3K8 HELT CD5L ERBB4 DCC UTP4 CSRP1 FREM1 PPP1R14C HBB DDX41 PRCP FREM2 JUP ACVR2A ADRB2 BMX ASPA EARS2 CAV1 MYO7B SEC22C FHDC1 TFAP4 CLN5 KIF17 GPR146 TRAPPC3L TMEM220 RNF152 PIP5K1B HLX VPS37D MEIS2 SMOX NAP1L5 EMCN PPM1L CHST7 CHPF2 RMDN3 TNXB VWF PTPRD ENHO ADRA1A ARAP3 EIF1B HMGN1 ENDOU CD47 INKA1 NECAB1 NIP7 BMP2 ACAA2 KRT8 RAB25 CNTN4 GLDN NKD1 EOGT PIK3R1 PTGFRN PDXDC1 PHACTR1 SATB1 PTGDS C11orf91 DIXDC1 HAS1 BEND7 SIGLEC6 WNT3A MCEMP1 CCDC9B NAALADL1 ANK2 OSBPL1A GPC5 MYADM MYZAP RGS5 CACNB4 YARS1 SOX5 CA9 STX12 GIPC3 SLC40A1 LBH NR5A2 NIM1K PDLIM2 LTC4S PDE2A CASQ2 ITIH5 WASF3 PRDM11 STXBP6 FAT3 PPIB GIMAP1 PAQR8 TMEM236 FGFBP2 AKT3 UPRT AVPR2 RIMS4 AADAC PALM OTC SMAD6 MYRIP SGMS1 SSR3 EFCC1 FAM171A1 MAGEH1 F10 ALG1 ENPP4 KCNA4 NECTIN4 GNAZ SYNPO CTNNAL1 SECISBP2L RNF122 FXYD1 SNORC MOGAT1 PEX11B CYYR1 MYL4 GUCA2A NDST1 PTN KCNA10 NFASC DST PTK6 FZD7 PARVA CAV3 SPARCL1 CAB39L SCN1A CISD2 FBXO22 CAPN9 TBXA2R COASY GDF10 BCL2 PRICKLE1 CAV2 FMO2 KLF2 RERG DCTPP1 PTPN4 FAM241A REM1 PIGF NECTIN3 WNT9B SLC35A5 P4HB AGRP SH2D1B CGNL1 VIPR1 FOXF1 EFNB2 PGAP4 STARD9 VEGFD CALM1 SLC51B ANO7 ANKRD1 PRKCQ LIM2 ERG ADGRL2 ELAPOR2 DNM3 FAM124B PDE7B ABCA9 PHLDB2 PRKCE RIPOR1 LRRN3 RUSC2 TMT1A KCNJ5 GJA5 AGTR2 LRCH2 MEGF9 NOMO1 SCARA3 CYGB TSPAN14 RAB1A LY6G6F PCDH15 AKAP6 RNF13 FAM110B ABCG1 CHRNA2 SETBP1 APBB1 CDO1 IQCN FRAS1 FBXL3 TAL1 SH3GL2 DAO CCL14 CLEC9A CHID1 PLCXD3 ISCA2 RADX RCAN1 CNKSR2 DPP6 SULT1C4 GATA6 CXCR1 PPFIBP1 MPZL1 ETV1 SEC14L1 WFS1 SGCG CCDC152 CTXND1 CAMK2N1 APOLD1 BTBD6 ABCB1 HSPB8 SHANK3 INMT PTPRG SLC25A5 DLL1 NPR3 NDN NFIC ITIH3 DHCR24 P2RY14 GRK5 LILRA2 DLL4 PIGT H4C14 ADGRL3 PEAR1 SH2D3C PKIB HSPB6 ARHGEF16 HEATR3 ARHGAP24 PTGIS NOTCH4 PCDHGC3 MYO9A TOX2 SMIM15 CDH13 STAB2 CLDN5 BSPRY ARHGEF10 CAVIN2 ACE SLC19A3 NDEL1 JPH4 MUC20 SNX22 STOM PRX VAMP3 GSTZ1 ABCA6 CTTN CYP7A1 NPNT ODAM CORO2B AARD CLDN11 SLC61A1 SVEP1 TTLL7 DUOXA1 EML1 DIPK2B DNAAF9 TSPAN7 CYP1A2 GAS6 ATP1A2 TGFB2 MCAM WFDC12 DENND2A SCUBE1 C2 GPM6B PDZD11 THSD1 CD300LG ST14 MEOX1 CINP NMUR1 TMEM62 PRG4 MYL3 GRIK4 KANK1 RBMS3 MAGI2 WDR17 STRA6 GALNT14 LAD1 KAT5 CEBPA GRIA1 KDELR3 IFNGR1 NES APCDD1 NHSL1 IQANK1 CP DHH ARHGEF15 HEMGN CA2 ADGRB3 RNPS1 NDRG4 CRYAB NOP2 PRTG TRAP1 BCL2L15 ADGRE3 PRRG3 COX4I2 SPRY1 SLC33A1 ERICH2 LMO2 NCMAP TMEM92 LIFR HEY2 RHOD PLEK2 HBD RASAL1 RGS16 NATD1 MEF2C PCCB GINM1 ID4 ACADL LHX6 TMSB10 QKI TENT5B SCN2B UPK3B OVCH2 PDE5A OVCH1 FAM114A1 F8 SCD5 EDN1 ST6GALNAC5 ARRB1 ATP8A2 BCHE LURAP1L CTTNBP2 RTRAF RAMAC FZD5 FRY UNC119 GSKIP F2RL3 ACKR1 CALR ADARB2 APH1B PDHA1 EMC8 LURAP1 CCN1 KANSL1L NRG3 TLCD1 S100A11 ABHD6 NOS1 PTGIR ARC SLC5A9 FHL5 METTL9 SYN2 HMGCLL1 KL NFATC1 CBX7 ADAM33 GUCY1A2 CNTN6 RFTN2 PRKG2 PARS2 SERP2 SH3PXD2B GOLM1 RS1 ITPR1 RGS9BP ANGPT1 GP9 CASP12 RADIL ADCY8 RXFP1 NTNG1 DUSP26 GPER1 SPCS2 JCAD LIMS2 MAOB HDHD3 SCARF1 FREM3 PALD1 DNASE1L3 TMEM165 GIMAP8 PDGFA PINLYP S1PR1 NPR2 SCNN1G WWTR1 LYVE1 PALMD MT1M PTH1R IBA57 PF4 FGF2 DNAJB14 ASAH2B DMAC2L ACKR4 PDIA4 IFNLR1 PSMA3 FMO3 SELENOP CCDC141 GJC2 SBSPON MORF4L2 CBLN4 UBFD1 FAM167B GHR ELMOD1 REEP1 CPA3 PDE1C ID3 SEMA4B FHL1 SCAPER MMP1 ENTREP2 H2BC15 SPP1 TNR OR1L8 ANGPT4 NTMT1 PADI4 FAT4 GALNT18 MAML3 MVB12B RAPGEF4 COQ2 RIN2 CDKN1A H2BC5 PNRC1 IFIT1B HOXA5 ART4 TBX3 VLDLR CCL24 PKDCC RAB40A IRAK1BP1 GRM3 CPNE2 CCBE1 PYCR1 GOT1 HBA2 HSD17B7 GALNT16 RAB9B ATIC PDIA3 SOX18 ROR1 WSCD1 ERH PLCXD2 CLDN7 HEY1 FAM162B PCARE POLR3E FHL2 HYOU1 ANGPTL5 LRRC36 APBB2 CTSG MYOM2 CEACAM8 PLA2G4F HMCN2 COLEC10 NEGR1 LEPR MATN2 COPZ1 AGPAT4 C1GALT1C1 PLCL1 ALDOA TNFAIP1 CSPG4 PDZD2 GATA5 ARHGAP23 CDK7 PRLH APOBEC3A LHFPL6 GNL3 TOP6BL SLCO4C1 RAB44 CDKN1C BCKDK TMEM186 F11 CHURC1 FTO MAP3K15 SPINT1 C8B SLC24A3 C20orf202 FXYD6 ADAMTS8 CA4 ACVRL1 GRAP KRT222 PRDM6 GYPE CHRNB1 LRRC70 PRND RCC1L BBS12 OCIAD2 SEMA6D CAVIN1 DOCK4 HSPA12B LIX1L PC EYA4 FZD4 MYOZ1 SNX9 AOX1 LTBR EIF4E3 NHSL3 MYOZ3 LGR4 RHOA MMRN2 PTCH1 FAXDC2 CDKN2B HTR3C GPRASP2 ANXA3 RBP2 SLC52A2 CLN6 COL6A6 RABIF BDNF ARID4A TTC22 KLF6 GPX3 GLRX3 ITPRIP PCDHGA9 LRP1 CA3 UNC13B TSPAN12 HM13 ACKR5 CTH DAPK2 EXOC3L1 MMACHC NRG1 SLCO2A1 MFF RGCC CLEC3B ECSCR COA8 FERMT2 PPM1F DMD EHD2 CSF3R MPIG6B HEG1 PPARGC1B HCAR2 AR PXDC1 PGLYRP1 ADAMTSL2 RAB33B RBM43 CDKL1 TNFRSF19 TCP11L2 TGFB1 CBFA2T3 ANKRD29 ARHGAP6 SGK1 ABI3BP SERPINA2 GALNT2 PEG3 NRN1 SEMA5A TMEM43 TMEM255A HSPB7 KHDRBS2 CLEC14A GPD1 SPAAR TAMALIN GGTLC2 MAP3K20 ETS2 FAM180A S100A3 KRT79 PARD6B DDIT3 GJA1 SEMA3B PLA1A LNP1 B3GNT3 TMOD1 OLFML2A SLC25A10 AXIN2 CADM1 PCDHGB7 EPB41L5 MANF TKT BMP5 ZC4H2 DCHS1 FEM1C PITX1 AAMDC ST8SIA6 VGLL3 CHAC1 NTRK2 CASKIN2 TMEM170B OR2V1 FRMD3 CAMP LAMA2 XAGE2 MYCT1 CRBN MCC LRP2BP MFAP4 RYR2 LIN7A CD36 RAMP3 PPP4R4 EPCAM NIPSNAP1 KDELR1 PMP22 CTIF FLT1 SPRED1 STX2 PCDH18 HYAL2 FGFR2 MYO1C DACH1 FAM107A SSTR4 GATA2 MYLIP SNRK PRKAG1 GGCT AGTPBP1 PCOLCE2 DCAF4 FAM43A SDC2 HBM FAM222B LEFTY2 LRRC49 SLC14A1 KALRN MMRN1 DCDC2 LSMEM2 ROBO2 RHOJ HPCAL1 CMTM5 RANBP3L ID2 EGFL7 ADGRG1 WNT9A NLRP14 EBF1 CCDC54 ENO1 PLEKHG6 MTHFR CBLC HRCT1 STARD8 PDLIM1 RPN2 LPL ANGPTL4 LHFPL3 HIGD1B CNTFR TIMM9 ARHGEF26 PLCB4 LGI3 MICU3 FKBP11 RAMP2 TEX14 EFNA3 GRTP1 PITPNA STYXL1 MS4A15 ALOX5AP MMP19 MLF2 KIAA0040 ZBTB8A SMAD7 FADD KLF17 PKIA S100A12 GCNT4 HSP90B1 ETV5 ECHDC1 CDADC1 SLC24A4 TPST2 TIMP3 SFRP5 ADGRL4 RGS9 PROS1 TRAF7 DOK7 CXCR2 ERICH4 GPR4 MAP3K7CL RAVER2 RASGRF1 SLC35B1 UAP1 RAI2 GPM6A FAM124A CMA1 KANK4 ITGA10 GJA4 NOVA2 CAMK2A RASIP1 MTX2 MAPRE2 NEBL SMAD9 PAG1 C1orf198 SBDS TRMT5 GPIHBP1 WWC2 CRELD2 GFOD1 GASK1A P2RY1 GATA1 BEX4 MDGA1 ABCA12 ASPRV1 ENTREP1 ARF1 LAMC3 PRXL2A SLCO3A1 PTPRB HIC1 SLC12A4 ADRA1D SELP TNNC1 CALCOCO1 RAB37 SH3RF3 ILK ABHD5 FKBP3 CPEB1 TMEM184A PRKN SSTR1 RFLNB CCDC102B CLIC5 IL17D CCDC50 PPP1R3C MGAT3 ESRP1 SMYD5 LRRC3 ST6GALNAC3 AMOTL1 ARF4 TBX5 CLDN18 KRT18 AFF3 CASS4 DUOX1 PTGES STARD13 KCNA5 ADPRH PLPPR4 AVEN SFN SLIT3 PTPN21 C7 ACSS3 SMYD4 HBA1 DENND3 PKM GNG11 KRT4 ANKRD33B GSE1 EIF2S3 ACSS2 MAL INAVA MYRF BTNL9 CPB2 KLF9 TEK COPG1 TOR1AIP1 GSTM5 MYH10 GFRA1 HYAL1 DHCR7 KLF4 MTMR10 COX20 DBNDD1 CYB561 SESN3 MDK KANK3 CD93 AGBL1 RASL12 HOXA4 FKBP1B SYT15 TPD52L2 MNAT1 PROM2 WNT7A SKIDA1 TRPC6 IGSF10 GDF2 CGREF1 C14orf132 TRPC4 LATS2 HDC INPP5A ETFA FABP5 RXRG OTULINL RDX ACTN2 CACNA1C MFAP3L DNAJC27 MARVELD3 ENG
Column: Table_4.XLS-TCGA_res-molecule_Y

Genes (27): SLC40A1 RDX MMP19 SLC39A8 FXYD1 FAM162B INMT EPCAM CLIC5 USP51 PHACTR1 HIGD1B DUOXA1 FCN3 SFTPC TNXB MAMDC2 DUOX1 SVEP1 SEMA5A PLAC9 FHL1 TNR IL33 ADRB1 REEP1 CNR1
Column: Table_6.XLS-yellow_module-molecule_X
Caption: differential expression simultaneously from the yellow module and 62 from the medium orchid module (**Supplementary Table 6**)  Oppositely correlated gene pairs with differentially expression simultaneously from the yellow and mediumorchid modules  Click here for additional data file

Genes (24): SGMS2 ABCB1 ADH1B AGBL1 DUOXA1 AGER CAV1 CASS4 DUOX1 HYOU1 SACK1A CCL14 COX4I2 ICAM1 AARD FABP4 CCL23 PRG4 ALOX5AP ANGPTL7 EPCAM HIGD1B FAM162B ACKR1
Column: Table_6.XLS-yellow_module-molecule_Y

Genes (29): PIGM ILF2 SF3B4 VPS72 USP21 ZBTB7B SLC39A1 PYGO2 ISG20L2 SNAP47 RIT1 VPS45 PRUNE1 TDRKH DAP3 TARS2 SCAMP3 PIP5K1A MRPL9 LYSMD1 RUSC1 PSMD4 TUFT1 UBE2Q1 TOMM40L SDHC CRTC2 SHC1 RBM8A
Column: Table_6.XLS-mediumorchid_module-molecule_X

Genes (25): ENTREP3 GLMP DAP3 KRTCAP2 CCT3 PSMD4 PYGO2 FLAD1 ISG20L2 PRUNE1 ILF2 PIP5K1A B4GALT3 APH1A KLHL12 NDUFS2 CDC42SE1 COPA CRTC2 NIT1 TIMM17A MTX1 LYSMD1 SLC39A1 ENSA
Column: Table_6.XLS-mediumorchid_module-molecule_Y

Genes (88): SCAMP3 DAP3 FLAD1 RNF115 UFC1 TBCE FLVCR1 METTL13 PSMD4 TDRKH KLHL12 GPHRA CHTOP DUSP12 MRPL9 TUFT1 UBE2Q1 NVL TADA1 H3-3A FH TMEM183A GGPS1 EIF2D SDHC ILF2 METTL18 LYSMD1 TOMM40L CRTC2 RBM8A SF3B4 SCCPDH GBA1 GLMP UCHL5 TARS2 COG2 ENSA TSNAX CCT3 PYGO2 CDC42SE1 NDUFS2 THEM4 TATDN3 SNAP47 KRTCAP2 VPS72 COP1 USF1 MRPS14 PRUNE1 HDGF NCSTN GNPAT INTS7 TOMM20 VPS45 ENTREP3 TFB2M PIP5K1A PIGM ZBTB7B SRP9 PRCC FDPS MSTO1 TIMM17A SLC39A1 GPHRB MTX1 DEDD RAB13 COPA IARS2 ODR4 POLR3C SPRTN CD46 PMF1 NIT1 ISG20L2 DDX59 SHC1 USP21 RIT1 RUSC1
Column: Table_5.XLS-TCGA_res-molecule_X
Caption: resulting pair-wise differential correlations in the yellow (Supplementary Table 4) and medium orchid modules (**Supplementary Table 5**)  Pair-wise differential correlations in the mediumorchid module  Click here for additional data file

Genes (93): PRCC TUFT1 FLAD1 BPNT1 METTL13 SDHC COG2 TSNAX SCCPDH ILF2 DEDD TMEM183A TIMM17A TARS2 CCT3 DDX59 RIT1 CHD1L IARS2 UFC1 KRTCAP2 UCHL5 PSMD4 DUSP12 COPA TFB2M GLMP TDRKH H3-3A DAP3 TATDN3 CHTOP C1orf56 MRPS14 LYSMD1 CACYBP EIF2D PRUNE1 MSTO1 HDGF PMF1 ENSA SNAP47 CRTC2 GNPAT ISG20L2 TBCE NDUFS2 NIT1 CDC42SE1 TOMM20 COP1 METTL18 RNF115 APH1A KLHL12 MTX1 SRP9 INTS7 FLVCR1 THEM4 NCSTN BLZF1 B4GALT3 GGPS1 FH GPHRA PYGO2 POLR3C GPHRB TADA1 PIGM FDPS SPRTN VPS45 NVL SF3B4 TOMM40L ODR4 SLC39A1 ENTREP3 MRPL9 FSAF1 CD46 SHC1 GBA1 VPS72 PIP5K1A GORAB SCAMP3 RBM8A UBE2Q1 RUSC1
Column: Table_5.XLS-TCGA_res-molecule_Y

Paper: PMC8131847
